Paper: PMC5337810
Gene lists read by software from the paper's tables and supplementary files (Rummagene). Names were converted to human gene symbols, whatever the organism studied; row order is not kept.

Column: v2.xml-Table_3-Gene_Symbol
Genes (29): SAMD3, CX3CR1, CLIC5, SH2D1B, SOSTDC1, CXCL11, IZUMO1, COLEC10, HTR3C, CD160, GRM8, FGFBP2, USHBP1, KLRD1, LRRN3, RTKN2, LRRTM4, CXCL9, GCOM1, SLC6A4, CA4, KLRF1, TNFSF10, P2RY13, IDO1, STXBP6, VEGFD, GBP4, KCNH6

Column: v2.xml-Table_4-Gene_Symbol
Genes (29): MMP3, AVPR1A, RIMS2, BDKRB1, CLEC4G, SNX31, ECEL1, BDKRB2, CHRDL2, PCSK1, SLN, MLIP, SCRG1, MMP11, ASTN1, GREM1, SFRP2, AGT, ATP10B, PLA2G2A, GJB2, CTHRC1, DIO2, COMP, NXPE4, KCTD8, TUBB3, IGF1, SLC38A11

Column: v2.xml-Table_5-Upstream_Regulator
Genes (10): STAT1, IFNG, IL1B, IL1RN, STAT3, IL6, TNF, IL1A, TGFB1, IFNL1
